Source: Rummagene, which extracts columns of genes from supplementary tables. Genes are given as human symbols even where the study used another organism, and not in the table's order.

Genes (5): XRCC1 OGG1 APEX1 PNKP TDP1
Column: v1.xml-Table_2-Gene_Protein

Paper: PMC3733231
